Paper: PMC4434585 (part 2 of 5)
Source: Rummagene, which extracts columns of genes from supplementary tables. Genes are given as human symbols even where the study used another organism, and not in the table's order.

Column: NIHMS62644-supplement-Supp_Tables.xlsx-Supplementary_Table_7-Unnamed_5
Caption: within the pancreas, and genomic regions enriched in the enhancer mark H3K4me1 (Fig. 1a, **Supplementary Tables 1,2**)
Genes (1616): AADAC, AAK1, AARD, AARSD1, AASDH, AASDHPPT, AATF, ABCA8, ABCC3, ABCC4, ABCC5, ABCD3, ABHD13, ABHD5, ABLIM2, ABRAXAS2, ABTB3, ACAA1, ACADS, ACKR3, ACTR3, ACTR6, ACTRT3, ADAM12, ADAM7, ADAMTS15, ADAMTS20, ADAMTS9, ADAMTSL1, ADARB2, ADCY10, ADCY8, ADCY9, ADD1, ADD3, ADGB, ADGRA3, ADGRD1, ADGRF1, ADGRV1, ADIPOR2, AEBP2, AFDN, AFF3, AGAP4, AGPAT1, AGPAT3, AGPS, AGR3, AGTPBP1, AGTR1, AHCTF1, AHRR, AIF1L, AIFM2, AJAP1, AKAP7, AKAP9, AKIRIN2, AKR1D1, ALAD, ALAS2, ALB, ALDH1A1, ALDH1L2, ALDH6A1, ALDH7A1, ALDH8A1, ALG14, ALKAL1, ALPL, ALS2, AMACR, AMD1, AMHR2, AMPD2, ANAPC13, ANAPC15, ANAPC4, ANK2, ANK3, ANKEF1, ANKH, ANKRD28, ANKS6, ANXA13, ANXA4, AOPEP, AOX1, AP1B1, AP1M1, AP1S2, APCDD1, APCDD1L, APIP, APOB, APOBEC2, AQP2, AQP4, AREL1, ARFGEF1, ARFGEF2, ARHGAP19, ARHGAP21, ARHGAP22, ARHGAP26, ARHGAP28, ARHGAP6, ARHGEF28, ARHGEF3, ARL14EP, ARMC2, ARMC3, ARPP21, ARRB1, ARSB, ARSJ, ARSL, ARX, ASAP2, ASB15, ASB2, ASB4, ASCC1, ASCC2, ASCC3, ASCL2, ASRGL1, ASTN2, ATF7IP, ATF7IP2, ATG4A, ATIC, ATP10A, ATP10B, ATP10D, ATP13A3, ATP23, ATP6AP2, ATP6V0E1, ATP6V1H, ATP8A1, ATP8B1, ATP9A, ATXN10, ATXN3L, AUH, B3GAT2, B3GLCT, B4GALT5, B4GALT6, BACE1, BACE2, BACH1, BAG3, BAMBI, BARX2, BBOX1, BCAR3, BCAS1, BCAS3, BCAS4, BCAT1, BCL10, BCL2, BCL2L14, BCOR, BCORL1, BCR, BEND5, BFSP2, BHMT2, BICC1, BIRC2, BIRC7, BKGD, BLID, BLK, BLMH, BMP2, BMP4, BMPR1B, BNC1, BNC2, BNIP3L, BPTF, BRINP3, BSN, BSPH1, BSX, BTG1, C11orf58, C1D, C1GALT1, C1orf210, C2orf69, C6, C8orf34, C8orf76, CA10, CA6, CACNA1G, CACNA1H, CACNB4, CACNG8, CADM3, CADPS, CALCA, CALD1, CAND2, CAPG, CAPN13, CAPN7, CAPN8, CAPZA3, CARD11, CARD18, CARMIL1, CAST, CASZ1, CBLB, CBLL1, CBR1, CCBE1, CCDC3, CCDC62, CCDC70, CCL15, CCL16, CCNY, CCR6, CCT4, CD164, CD180, CD36, CD37, CD58, CD81, CD83, CD93, CDC40, CDC42EP4, CDC6, CDCA7, CDH11, CDH18, CDH2, CDH20, CDH23, CDK14, CDK15, CDKAL1, CDNF, CDO1, CEACAM1, CECR2, CELSR2, CEMIP2, CEP112, CEP135, CEP164, CEP250, CEP78, CEP83, CERK, CETN3, CFAP221, CFTR, CGNL1, CHD7, CHD9, CHIC2, CHL1, CHRDL1, CHRFAM7A, CHRM3, CHRNA7, CHRNA9, CHRNB3, CHST1, CHST3, CHST9, CIP2A, CKAP4, CLCN4, CLCNKB, CLDN22, CLDN23, CLDN3, CLEC6A, CLIC5, CLIC6, CLNK, CLSPN, CMIP, CMSS1, CMTM8, CMTR2, CNEP1R1, CNGA3, CNGB1, CNKSR2, CNKSR3, CNNM1, CNOT2, CNTLN, CNTN4, CNTNAP4, COG1, COG2, COG3, COG6, COL18A1, COL1A2, COL4A1, COL6A1, COL6A2, COL9A1, COLGALT2, COMMD10, COMMD7, COMMD8, COPRS, COQ6, COX8C, CPB1, CPE, CPED1, CPM, CPN2, CPVL, CRABP1, CREB5, CRIPT, CRLS1, CRY2, CRYZ, CSDC2, CSNK1G1, CSNK1G3, CST4, CTAGE1, CTBP1, CTBP2, CTDSPL, CTIF, CTNND1, CTNND2, CTSC, CUX1, CWC27, CXXC4, CYB561, CYLC2, CYLD, CYP2A6, CYS1, CYSLTR2, DAB1, DAB2, DACT1, DACT2, DAGLB, DAOA, DAPK1, DAPL1, DBX1, DCAF1, DCBLD1, DCLK2, DCLK3, DCP2, DDC, DDX1, DDX42, DDX6, DEFB136, DEPDC1, DEPDC1B, DEPTOR, DGKB, DHRS12, DHRS3, DHX15, DIDO1, DIO2, DIP2C, DIPK2B, DIRAS2, DIRAS3, DLC1, DLG2, DLG5, DLGAP2, DLL1, DMAC1, DMAP1, DMRTA1, DNAAF5, DNAJC1, DNAJC10, DNAJC14, DNAJC15, DNAJC25, DNM3, DOCK1, DOCK4, DOCK8, DOCK9, DOK4, DPPA3, DPPA4, DPT, DPY19L1, DPYD, DRC11, DRC7, DROSHA, DSC1, DSCAM, DSCAML1, DSG1, DSG4, DTD1, DTNA, DUSP4, DUSP5, DUSP6, DUSP9, DYNC2H1, DYNLRB2, DYNLT1, DYNLT3, DZANK1, DZIP1, E2F6, EBF1, EBF2, ECE1, ECI2, EDARADD, EDN1, EDNRA, EDRF1, EEA1, EFCAB5, EFNA5, EFNB2, EGFLAM, EHBP1, EIF1B, EIF2S2, EIF2S3, EIF3B, EIF4EBP1, ELAPOR1, ELFN1, ELL2, ELMO1, ELOVL2, EMC8, EML1, EN1, EN2, ENC1, ENOX1, ENTPD3, EPB41L4A, EPHB2, EPHB3, EPHX2, EPRS1, EPYC, EQTN, ERC2, ERI1, ERI2, ERMARD, ERP27, ERRFI1, ESR1, ESR2, ETAA1, ETFBKMT, ETV6, ETV7, EXOC4, EXOC6B, EYA2, F3, FAAP24, FAIM, FAM110B, FAM171A1, FAM174B, FAM20C, FAM53A, FANCC, FASN, FAT1, FAT3, FBF1, FBLN1, FBLN2, FBLN5, FBN1, FBXL12, FBXL14, FBXO21, FCAMR, FCRL5, FER, FEZF2, FGD2, FGD5, FGF12, FGF20, FGF5, FGF9, FGFR2, FGG, FGGY, FIG4, FJX1, FKBP9, FLT3, FMN2, FNIP2, FOXA1, FOXA2, FOXD2, FOXG1, FOXN3, FOXO3, FOXP2, FRAS1, FRAT1, FREM2, FRG2C, FRMD3, FRMD4A, FRMD4B, FRMPD4, FRYL, FSHR, FTSJ1, FUBP1, FUCA2, FUT9, FXYD4, FZD2, FZD4, GABRB2, GABRG3, GADD45A, GADD45G, GADL1, GAL3ST2, GALNT10, GALNT2, GALNT4, GALNTL6, GAP43, GAPVD1, GAS1, GATA4, GBF1, GCFC2, GCH1, GCNT1, GDAP2, GDF6, GFRA4, GGH, GGTLC1, GJA10, GK, GLRA1, GLUL, GLYATL1, GLYCTK, GMDS, GMPR, GNB5, GPATCH2, GPBP1, GPC3, GPC4, GPC6, GPR108, GPR12, GPR142, GPR143, GPR146, GPR148, GPR180, GPR31, GPR39, GPR42, GPRC5C, GRAMD1B, GRB10, GREM2, GRHL2, GRIA2, GRIA4, GRIK1, GRIN2A, GRIN2B, GRK3, GRM1, GRM3, GRM4, GRXCR1, GSG1L, GSTM5, GSX1, GTF2E1, GTF2E2, GTF3C3, GUCY1A1, GUCY1A2, GUCY2C, GULP1, GXYLT1, GYG2, GYPA, GYPC, GZMA, HAO1, HAO2, HAVCR1, HEBP2, HECTD2, HECW1, HELQ, HELT, HELZ, HES6, HGF, HHEX, HHIPL2, HHLA2, HIC1, HIKESHI, HIVEP1, HLTF, HMCN1, HMGCS2, HNF1B, HNF4A, HNMT, HNRNPLL, HOXA1, HOXB1, HOXB3, HPF1, HPS3, HPSE2, HRH4, HS3ST3A1, HSD17B7, HSD3B1, HSF2BP, HTR1B, HTR2C, HTR3B, HTR5A, HYAL4, ICOS, IDO2, IFT122, IFT20, IFT43, IFT54, IFT70A, IGDCC3, IGF2BP1, IGLL1, IGSF10, IKZF2, IL15, IL1RAP, IL1RAPL2, IL22RA1, IL31RA, IL6ST, IMMP2L, INIP, INO80D, INPP4B, INPP5A, IRF2, IRF2BP1, IRF2BPL, IRX1, ISL1, ISX, ITGA9, ITM2B, IYD, JADE1, JADE3, JMJD1C, JUN, KALRN, KANSL1, KAT6B, KATNAL1, KCNA5, KCNH1, KCNH7, KCNH8, KCNJ4, KCNK10, KCNMB1, KCNQ1, KCTD12, KCTD14, KCTD21, KCTD3, KCTD6, KDM2B, KIF12, KIF26B, KIF2B, KIF6, KIF9, KIRREL1, KIZ, KLF6, KLHL14, KLHL25, KLHL4, KLHL6, KLHL7, KPNB1, KRT18, KRT8, KRTAP5-5, KTN1, L3MBTL3, LAMA2, LAMB4, LARGE1, LARP4B, LARS1, LAYN, LCA5, LCOR, LDLRAD3, LGR4, LGSN, LHFPL3, LHX3, LHX8, LIFR, LIG3, LIN28A, LINGO2, LLGL2, LMCD1, LMNTD1, LMO4, LMX1A, LMX1B, LNX1, LONP2, LPGAT1, LPIN1, LRATD2, LRIG3, LRRC3B, LRRN1, LRRTM4, LRTM1, LSAMP, LSM11, LUZP4, LY6E, LYPD6B, LYPLAL1, LYZL2, MACC1, MACROH2A2, MAD1L1, MAD2L1, MAF, MAG, MAGEA11, MAGEA8, MAGI2, MALSU1, MAML3, MAN1C1, MAOA, MAOB, MAP2K4, MAP2K5, MAP2K6, MAP3K1, MAP3K8, MAP9, MAPK10, MAPK14, MAPKAP1, MARCHF1, MARCO, MAST4, MAX, MBL2, MBP, MBTPS2, MCF2L, MCFD2, MCMDC2, MCTP1, MDGA2, ME3, MECOM, MED13, MED13L, MEGF10, MEIS1, MEOX1, MEOX2, MERTK, MESD, MET, METTL4, MEX3A, MGARP, MIB1, MICA, MICU1, MID1IP1, MIER3, MINDY2, MINPP1, MIS18A, MISO1, MKLN1, MLLT3, MMADHC, MOCS1, MOGAT1, MON1B, MOSPD1, MOXD1, MPC2, MPDZ, MPPED1, MPPED2, MREG, MRM1, MRPL14, MRPL23, MRPL36, MRPS23, MRPS9, MSH6, MSI1, MSL3, MSRA, MTERF1, MTMR12, MTPAP, MTPN, MTX2, MUC6, MVB12B, MVK, MYH7B, MYH8, MYLIP, MYO10, MYO18A, MYO18B, MYO5A, MYO5B, MYO7B, MYOF, MYRIP, MYT1L, NAA30, NAA38, NAB1, NALF2, NAPEPLD, NAV2, NCALD, NCAM1, NCK2, NCOR2, NCR2, NDEL1, NDFIP1, NDOR1, NDUFA10, NDUFV1, NEBL, NEDD4, NEDD4L, NEK10, NEK2, NET1, NFATC2, NFE2L3, NFIA, NFKBIZ, NFX1, NHLRC3, NHS, NKAIN2, NKPD1, NMD3, NME7, NMNAT3, NOCT, NOL4, NOM1, NOS2, NOX3, NPVF, NR0B2, NR2E3, NR2F1, NR2F2, NR3C1, NR4A3, NR5A2, NR6A1, NRAP, NRCAM, NRDC, NREP, NRG1, NRIP1, NRP1, NRP2, NRSN1, NSD3, NSG1, NSG2, NSUN6, NSUN7, NT5C1B, NT5C2, NTM, NTN1, NTNG1, NTPCR, NTRK2, NUAK1, NUBPL, NUCKS1, NUMB, NXPE2, NXPH2, OCLN, OIT3, OLA1, OLFM1, OLIG3, OMA1, ONECUT1, OPA1, OPRM1, OR10G3, OR1D4, OR2Y1, OR5AK2, OR6C68, OR6M1, ORC4, OSBPL8, OSBPL9, OSR1, OSTF1, OTOGL, OTOP1, OTUB1, OXSM, P2RY1, PABPC4L, PADI2, PAFAH1B1, PALM2AKAP2, PAN3, PAPOLA, PAPPA2, PAPSS1, PAPSS2, PARD3B, PARD6B, PARN, PARP11, PARP14, PARP8, PAWR, PAX1, PAX3, PBOV1, PBX3, PCCB, PCDH19, PCDH20, PCNX1, PCP4, PCSK1, PCTP, PDE11A, PDE1A, PDE7B, PDGFC, PDIK1L, PDK1, PDLIM5, PDSS2, PDX1, PEG10, PELI1, PELI2, PELP1, PF4, PGM1, PGPEP1, PHC3, PHETA1, PHF21B, PHGDH, PHKB, PHLDA1, PHOX2B, PID1, PIGC, PIK3AP1, PIK3C2G, PIK3C3, PIK3CA, PIK3R1, PIP4P2, PITPNC1, PJA1, PKP2, PLAAT1, PLCB1, PLCG2, PLD1, PLD5, PLEKHG1, PLEKHM3, PLK2, PLPPR4, PLSCR2, PLXNA4, PLXNC1, PMP2, PNCK, PNPLA1, POGLUT3, POLA2, POLI, POLK, POLR1A, POLR3A, POLR3B, PON2, POPDC1, POU2AF1, POU4F1, POU5F1, POU6F2, PP2D1, PPFIBP2, PPHLN1, PPIP5K2, PPM1B, PPM1L, PPP1R14C, PPP1R15B, PPP1R17, PPP1R2C, PPP1R3A, PPP1R3B, PPP4R2, PRAG1, PRDM16, PRDM2, PRELID3B, PREX1, PRKAA2, PRKACB, PRKAG2, PRKAR1A, PRKCI, PRKCQ, PRKRA, PRL, PRLHR, PROM1, PROX1, PRPF18, PRPF39, PRPF40A, PRPSAP1, PRR18, PRSS58, PRTG, PRUNE2, PSD3, PSKH2, PSMD1, PSMD6, PTAR1, PTCH1, PTF1A, PTGER4, PTN, PTP4A1, PTPA, PTPN1, PTPN12, PTPN13, PTPRA, PTPRK, PTPRM, PTPRT, PTTG1, PTTG2, PUDP, PYDC2, QKI, QRSL1, QTGAL, RAB12, RAB27B, RAB38, RAB3B, RAB3C, RAD51B, RALA, RALYL, RAMP1, RAP2B, RARA, RARB, RASGEF1B, RASL11B, RASSF9, RBM12B, RBM19, RBM24, RBM33, RBM43, RBM47, RBMS1, RBMS3, RBPJ, RCAN1, RCAN3, REG3A, REG3G, REG4, REL, RERE, RETNLB, RFC3, RFX3, RFX6, RFXAP, RGMA, RGS10, RGS2, RGS21, RGS6, RGS7, RHOU, RIDA, RIOK1, RIPK4, RIT2, RNASE1, RND1, RND3, RNF144B, RNF157, RNF217, RNF220, RNF43, RNGTT, RNLS, ROPN1B, ROR2, RPA1, RPL11, RPL30, RPL38, RPL7, RPS24, RPS3A, RPS6KA3, RPS6KC1, RPUSD4, RRAGC, RRBP1, RRM2, RSL24D1, RSPH14, RSPO2, RTKN2, RUNX1, RXFP2, S100A10, SACS, SAFB2, SALL4, SARAF, SATB1, SCAF8, SCD5, SCFD2, SCIN, SCML2, SCML4, SCN9A, SCTR, SCUBE3, SDK1, SDK2, SEBOX, SEC11C, SEC22A, SEC23A, SEC61G, SEMA3A, SEMA3C, SEMA3D, SENP1, SEPTIN10, SERINC5, SERPINA1, SERPINA5, SERPINB6, SETBP1, SETD3, SFRP1, SFRP5, SFXN5, SGCD, SGMS1, SH2D4A, SH3BGRL2, SH3GL2, SH3KBP1, SHC2, SIDT1, SIK1, SIK2, SIL1, SIM1, SIM2, SKAP1, SKIDA1, SKOR1, SLAMF1, SLC10A6, SLC12A2, SLC16A12, SLC16A7, SLC17A2, SLC19A3, SLC22A1, SLC22A15, SLC22A8, SLC24A3, SLC25A21, SLC26A3, SLC28A2, SLC2A2, SLC30A10, SLC30A8, SLC35B3, SLC35D3, SLC37A1, SLC38A1, SLC38A11, SLC38A4, SLC39A11, SLC45A1, SLC45A3, SLC45A4, SLC4A4, SLC6A13, SLC6A19, SLC7A11, SLC8A3, SLC9A9, SLC9C1, SLCO3A1, SLIT3, SLITRK2, SLK, SMAD6, SMARCA2, SMC1B, SMC3, SMIM14, SMNDC1, SMOC1, SMOC2, SMS, SMUG1, SMYD3, SNAI2, SNAP25, SNCA, SNCAIP, SND1, SNRK, SNTG1, SNX10, SNX11, SNX17, SNX24, SNX29, SNX5, SNX7, SORBS2, SORCS2, SOST, SOX11, SOX2, SOX4, SOX9, SPAG16, SPAG9, SPAM1, SPART, SPATA13, SPATA19, SPC25, SPINK1, SPINK5, SPIRE2, SPOCK1, SPOPL, SPP2, SPRING1, SPRY2, SPSB4, SPTLC3, SPTSSA, SPTSSB, SREBF1, SREK1, SRSF4, SSR3, ST13, ST6GALNAC1, STARD13, STBD1, STC1, STK24, STMN2, STOML3, STOX1, STRBP, STUB1, STXBP5, STXBP6, SUCLA2, SUCLG1, SUCLG2, SUCO, SULT1E1, SULT2B1, SUSD4, SVOPL, SYF2, SYNDIG1, SYNDIG1L, SYPL1, SYT1, SYT10, TAC4, TACSTD2, TAF3, TANC1, TANK, TARS1, TBC1D14, TBC1D16, TBC1D22B, TBC1D23, TBC1D5, TBC1D9, TBCK, TBL1XR1, TBX22, TBX4, TCEAL9, TCF12, TCF4, TCF7L2, TCIRG1, TCP11, TDP2, TDRD5, TENM4, TERF2IP, TES, TFAM, TFAP2C, TGFB2, TGFB3, TGFBR1, TGIF1, THADA, THBS2, THBS4, THSD7B, THTPA, TIMM21, TINAG, TIPARP, TLCD4, TLN2, TLR3, TLR4, TM2D1, TM4SF1, TMBIM1, TMCC1, TMCO5A, TMEFF2, TMEM100, TMEM106C, TMEM123, TMEM131, TMEM135, TMEM156, TMEM163, TMEM167A, TMEM17, TMEM174, TMEM18, TMEM181, TMEM185B, TMEM200A, TMEM209, TMEM268, TMEM37, TMEM40, TMEM51, TMEM59, TMEM64, TMEM65, TMEM74, TMIGD1, TMPRSS3, TNFAIP2, TNFAIP3, TNFRSF19, TNFSF4, TNIK, TNKS, TNS1, TNS3, TOMM20, TOPBP1, TOX2, TOX3, TOX4, TPD52, TPPP3, TPST1, TPT1, TRA, TRAF3IP2, TRAF6, TRAPPC8, TRAPPC9, TRAT1, TREML4, TRERF1, TRIB1, TRIM2, TRIM24, TRIM27, TRIM3, TRIM67, TRIM71, TRIML1, TRIO, TRIOBP, TRIP4, TRUB1, TSHZ2, TSNARE1, TSPAN2, TSPAN33, TSPYL5, TTC13, TTC29, TTC32, TTC39C, TTC6, TTC7B, TTK, TTR, TUBD1, TYW5, U2AF1, UACA, UBC, UBE2B, UBE2E3, UBE2G2, UBR4, UCHL1, UCK2, UFM1, UGT2A3, UGT2B15, UGT2B7, ULK4, UNC13B, UNC13C, UNC50, UNC5B, UNC5C, UNC5CL, UNC93A, USP12, USP25, UST, UTP18, UTRN, VANGL1, VAPA, VAV2, VIT, VPS13D, VPS41, VTA1, VTCN1, VTI1A, VWC2L, WASF3, WDR4, WDR5, WLS, WNK2, WNT2, WNT7B, WSCD1, WWC1, WWP2, XIRP2, XKR9, XPR1, XXYLT1, YIPF2, YIPF5, YKT6, YPEL2, YTHDC2, ZBTB10, ZBTB16, ZBTB18, ZBTB20, ZBTB34, ZBTB40, ZC3H7B, ZCCHC10, ZCWPW2, ZDHHC11, ZDHHC14, ZFAND2A, ZFAT, ZFHX3, ZFHX4, ZFP36L1, ZFP64, ZFPM1, ZFPM2, ZMAT3, ZMYND11, ZMYND8, ZNF18, ZNF217, ZNF251, ZNF438, ZNF445, ZNF462, ZNF474, ZNF507, ZNF521, ZNF532, ZNF536, ZNF596, ZNF611, ZNF621, ZNF638, ZNF697, ZNF703, ZNF704, ZNF714, ZNF747, ZNF764, ZNF816, ZNF831, ZNRF3, ZSCAN25, ZUP1

Column: NIHMS62644-supplement-Supp_Tables.xlsx-Supplementary_Table_13-Supplementary_Table_13_Curated_list_of_mediators_of_Hippo_signaling_along_with_TEAD1_occupancy_and_expression_in_MPCs
Caption: within the pancreas, and genomic regions enriched in the enhancer mark H3K4me1 (Fig. 1a, **Supplementary Tables 1,2**)
Genes (33): AMOT, AMOTL1, AMOTL2, CCN1, CCN2, CRB2, CTNNA1, CTNNA2, DCHS2, FAT4, FJX1, FRMD6, LATS2, LIMD1, LIX1, NF2, NPHP4, PALS1, PATJ, RASSF1, RASSF6, SAV1, TEAD1, TEAD3, TEAD4, TJP1, TJP2, WTIP, WWC1, WWC2, YAP1, YWHAE, ZDHHC14

Column: NIHMS62644-supplement-Supp_Tables.xlsx-Supplementary_Table_14-Unnamed_3
Caption: within the pancreas, and genomic regions enriched in the enhancer mark H3K4me1 (Fig. 1a, **Supplementary Tables 1,2**)
Genes (1705): A4GNT, AASDH, AASDHPPT, ABCA7, ABCC1, ABCD4, ABHD11, ABHD17C, ABHD2, ACBD6, ACKR3, ACSL1, ACTB, ACTBL2, ACTG1, ACTL8, ACTN1, ACTN4, ACTR3, ADAM28, ADAMTS16, ADAMTS6, ADAMTS9, ADCK2, ADCY7, ADGRF5, ADGRG6, ADGRL2, ADNP, ADSL, ADSS2, ADTRP, AFAP1, AFAP1L2, AFDN, AGAP1, AGAP3, AGMO, AGRN, AHCYL1, AIPL1, AKAP13, AKIP1, AKR1D1, AKR1E2, AKT1, ALDH1A1, ALDH1L1, ALDH4A1, ALDH7A1, ALG8, ALPK2, ALX4, AMBP, AMOT, AMOTL1, AMOTL2, AMPH, ANG, ANKRD30A, ANKS1A, ANO2, ANP32A, ANXA1, ANXA2, ANXA3, AOAH, AOPEP, AP1S3, AP2A2, AP5S1, AP5Z1, APBA1, APBB2, APCDD1, APH1B, APOB, APOBEC4, APOL5, APPL2, ARCN1, ARF6, ARG1, ARHGAP21, ARHGAP24, ARHGAP26, ARHGEF1, ARHGEF16, ARHGEF28, ARID1B, ARID2, ARL14EP, ARL4A, ARL4C, ARL5A, ARRB1, ASAH2, ASB1, ASGR1, ASH2L, ASXL1, ASXL3, ATAD2B, ATG10, ATP10B, ATP10D, ATP11B, ATP13A3, ATP1A1, ATP1B1, ATP2A2, ATP2B1, ATP5PB, ATP5PF, ATRNL1, ATXN1, ATXN10, AUH, AUTS2, AXIN2, B3GALNT1, B3GALT1, B3GALT5, B3GNT7, B4GALNT2, BAAT, BACE1, BACH2, BAD, BAHCC1, BAIAP2, BANK1, BATF, BBOX1, BBS10, BCAR1, BCAS4, BCHE, BCL10, BCL11A, BCL11B, BCL2, BCL2L1, BCL2L14, BCL7A, BCL9, BCLAF1, BCOR, BCR, BEX3, BICC1, BLID, BLTP2, BMAL1, BMP2K, BMP3, BMP8A, BMPR1A, BMPR1B, BNC2, BOD1, BPNT2, BRD4, BST1, BTBD9, BZW1, C10orf105, C11orf58, C1D, C1QL2, C1QTNF6, C1QTNF9, C2CD4B, CABYR, CACNA1H, CACNB4, CACNG5, CADM1, CALB1, CALM1, CAMK1D, CAMK2D, CAMK2N1, CAPN9, CARHSP1, CASQ2, CAST, CAV2, CAV3, CBLB, CBR4, CBX4, CBX7, CBY2, CCAR2, CCDC141, CCDC167, CCDC3, CCDC8, CCN1, CCN2, CCN4, CCND1, CCND2, CCNI, CCNJL, CCNL1, CCR4, CCT2, CCZ1B, CD180, CD1D, CD200, CD22, CD36, CD3E, CD47, CD59, CD5L, CDC37L1, CDC42BPB, CDC42EP2, CDC42EP3, CDCA7L, CDH1, CDH18, CDH2, CDH5, CDH6, CDK14, CDK5RAP3, CDK6, CDT1, CDV3, CDYL, CEBPD, CELA3B, CELF2, CEMIP, CENPE, CENPU, CEP135, CEP83, CERS2, CERS5, CFAP45, CHD2, CHD6, CHRM1, CHRM5, CHRNB3, CHST9, CIRBP, CITED2, CITED4, CLDN10, CLDN16, CLDN22, CLDN9, CLEC2L, CLINT1, CLU, CMPK2, CMTM7, CNGB3, CNKSR2, CNN3, CNOT11, CNOT6L, CNTN2, CNTN3, CNTN6, CNTNAP2, COL14A1, COL18A1, COL19A1, COL21A1, COL27A1, COL28A1, COL2A1, COL3A1, COL6A3, COMT, COMTD1, COPRS, COPS8, CORO1C, COX4I2, COX7A2, CPA1, CPB1, CPN2, CPQ, CPSF6, CRBN, CREB3, CRIM1, CRK, CRTC3, CRYAA, CRYBA4, CRYBG2, CSE1L, CSMD3, CST3, CTAGE1, CTNNA2, CTNNB1, CTNND2, CTSL, CTSO, CUX2, CXCL1, CXCR3, CYLC2, CYP1B1, CYP26B1, CYP3A7, CYP4V2, CYP51A1, CYRIA, DAAM1, DAAM2, DAB2, DAB2IP, DAGLA, DAOA, DAP, DBF4B, DCAF12, DCLK2, DDAH1, DDI1, DDR1, DDX52, DEGS2, DHCR24, DHDDS, DHRS3, DHX40, DIABLO, DIAPH3, DIPK2B, DIRAS3, DKK2, DLD, DLGAP1, DLGAP2, DLL1, DLX3, DLX4, DMAC2L, DMRT1, DMRTB1, DNAH1, DNAH2, DNAJC10, DNAJC15, DNASE1L3, DNASE2B, DNMBP, DOCK10, DPF3, DPM2, DPY19L3, DPYSL2, DSC1, DSCAML1, DSP, DSTN, DTD2, DUSP1, DUSP10, DUSP14, DUSP29, DUSP6, DUSP9, DYNC1I1, DYNC2I2, DYNLRB2, DYNLT1, ECHDC3, ECT2L, EDEM3, EDN1, EDN2, EDNRA, EDRF1, EEF1A1, EEF1B2, EEF1E1, EFEMP1, EFHB, EFNA5, EFNB1, EFNB2, EGFL7, EIF2S3, EIF4B, EIF4G3, EIF5A2, EIF6, ELF2, ELF3, ELF4, ELF5, ELK4, EMC2, EMID1, EMILIN2, EML1, EML4, EMP1, EMP2, EMSY, EMX2, ENC1, ENOX1, ENPP6, ENTPD3, EPAS1, EPB41L5, EPC1, EPC2, EPCAM, EPCIP, EPHA2, EPHA4, EPHA7, EPS8, EPS8L3, ERAL1, ERBB4, ERC1, ERCC1, ERI1, ERMARD, ERN1, ERRFI1, ERVFRD-1, ESM1, ESRP2, ESX1, ETAA1, ETFB, ETS2, ETV4, EVX1, EXOC6, EXOC7, EXT1, EYA1, EZR, FAIM, FAM174B, FAM20A, FAM241A, FAM3D, FAM50B, FAM9C, FANCC, FAT2, FAT3, FAT4, FBP1, FBXL14, FBXO25, FERMT1, FEZ2, FGF12, FGF3, FGFBP2, FGFBP3, FGFR1, FGFR2, FGFR3, FGGY, FHIT, FHL2, FILIP1L, FKBP4, FLNA, FLNB, FLRT2, FLRT3, FMN2, FMNL1, FMO2, FN1, FNDC3B, FOSL2, FOXA1, FOXA2, FOXD1, FOXI1, FOXO1, FOXP1, FOXP2, FOXP4, FRAT2, FRG1, FRMD1, FRMD4A, FRMD6, FRS2, FRZB, FUT8, FZD5, FZD7, FZD8, G6PC1, GAB2, GABRP, GADD45B, GADD45G, GALC, GALNT17, GALNT5, GALNT7, GALR1, GAS1, GASK1B, GATA4, GATA6, GATB, GC, GCA, GCLM, GCM1, GCNT4, GCOM1, GFRA1, GHITM, GIT2, GJD3, GJD4, GLI2, GLIS2, GLOD4, GLRX3, GMCL1, GNAI1, GNAZ, GNE, GNG12, GOLGA7B, GOLIM4, GOLM2, GOT2, GPATCH8, GPC1, GPC4, GPC5, GPC6, GPI, GPR12, GPR25, GPR31, GPR45, GPR6, GPR68, GRAMD4, GRB14, GREM2, GRIK2, GRIN2A, GRIN3B, GRM8, GRPR, GSDMC, GSTM3, GSTP1, GTF2A1, GTF2E2, GTF2I, GTF3A, GTPBP4, GUCA1C, GUCY1A1, GUCY1A2, GUCY1B1, GYG1, GZF1, H2BC13, H3C6, HAAO, HABP2, HACE1, HAUS4, HAUS7, HCRTR2, HDAC4, HDAC7, HDAC9, HDHD3, HEG1, HES1, HEXB, HEY1, HHIP, HHIPL1, HIF1A, HIKESHI, HIPK2, HIVEP2, HMCN1, HMGA1, HMGA2, HMGCLL1, HMGCS2, HMOX1, HNMT, HNRNPA3, HNRNPM, HNRNPUL1, HOOK1, HOXA2, HOXA4, HPSE2, HRH4, HS1BP3, HS3ST4, HS6ST1, HSPA4, HSPB1, HSPBAP1, HSPG2, HSPH1, HTR1A, HTR1E, HTR2A, HTRA3, HYCC1, IBTK, ID2, ID4, IER3, IFIT1B, IFNAR2, IFT70A, IGF1R, IGF2, IGF2BP1, IGF2BP3, IGFBP2, IGFBP3, IGFBP5, IGFBP7, IGFL2, IGFN1, IGLL1, IL12A, IL13RA1, IL15, IL17RB, IL5RA, IL6, IL6ST, IMMP2L, IMPG1, INCENP, INF2, INPP4B, INPP5F, INSIG1, INSM1, INSR, INTS3, IPCEF1, IPMK, IRF1, IRF2BP1, IRF2BP2, IRS1, IRS2, ISL1, ISYNA1, ITGAV, ITGB1, ITGB1BP1, ITGB5, ITM2C, ITPR3, IVNS1ABP, JAG1, JAK1, JARID2, JOSD1, JUN, JUND, KCMF1, KCNAB1, KCNB1, KCNE1, KCNE2, KCNG1, KCNH7, KCNJ15, KCNJ16, KCNJ2, KCNJ3, KCNK1, KCNK16, KCNMB1, KCNMB2, KCNMB4, KCNN2, KCNQ1, KCNQ4, KCNQ5, KCNS3, KCNV1, KCTD16, KCTD17, KCTD18, KCTD8, KDM2B, KDM6A, KHDRBS1, KHDRBS3, KIAA1217, KIF13B, KIF16B, KIF26B, KIF3C, KIFC3, KLF10, KLF11, KLF3, KLF4, KLF5, KLF6, KLF9, KLHL21, KLHL25, KLHL5, KLLN, KLRD1, KLRK1, KPNA2, KRABD4, KRAS, KREMEN1, KRR1, KRT15, KRT17, KRT18, KRT23, KRT78, KRTAP5-6, L3MBTL4, LAMA1, LAMA5, LAMB1, LAMB4, LARGE1, LASP1, LBH, LBR, LCA5, LCTL, LGALS3, LGALSL, LGR4, LHFPL2, LHFPL6, LHX1, LHX5, LIF, LIMCH1, LIMD1, LIN28A, LIPC, LMCD1, LMO1, LMO7, LMOD2, LNX1, LOXL2, LPCAT2, LPP, LRATD2, LRFN2, LRFN5, LRGUK, LRIG1, LRIG3, LRP11, LRRC1, LRRC3B, LRRC7, LRRFIP1, LRRTM2, LTO1, LYL1, LYPD6, LYPLAL1, LYZL1, LYZL2, LYZL6, LZTS1, MACF1, MACROH2A2, MAFF, MAFK, MAGEB18, MAGI1, MAGI2, MALSU1, MAML3, MAOA, MAP1LC3B2, MAP3K1, MAP3K14, MAPK10, MAPK8, MAPKAP1, MAPKAPK2, MARCKS, MASP1, MAST4, MAT2A, MAT2B, MATN2, MBD5, MBL2, MBNL1, MBOAT2, MBP, MCF2L, MCHR2, MCL1, MCTP2, MDGA2, ME3, MECOM, MED18, MED30, MEF2C, MEGF6, MEIS1, MEIS2, MEOX1, MEP1B, METRNL, METTL24, METTL4, MEX3A, MFNG, MFRP, MFSD6L, MGA, MGAT5, MGMT, MGST2, MICAL1, MICAL2, MID1, MID1IP1, MITF, MKKS, MLLT1, MLN, MLYCD, MMAA, MMADHC, MN1, MND1, MNX1, MON1B, MORC2, MPC1, MPZL1, MRGBP, MRPL13, MRPL19, MRPL23, MRPL24, MRPL33, MRPS23, MRPS33, MRS2, MRTFB, MSANTD4, MSL2, MSX2, MTDH, MTHFD1L, MTMR10, MTMR2, MTNR1A, MTNR1B, MTPAP, MTRES1, MTSS2, MUC13, MUC16, MVB12B, MX2, MYADM, MYC, MYCN, MYH10, MYH13, MYH15, MYH9, MYL11, MYLIP, MYO18A, MYO1B, MYO9A, MYOF, MYRF, NACA2, NACC2, NARS2, NAV2, NCALD, NCAPG2, NCCRP1, NCKAP5, NCOA3, NCOR2, NDFIP2, NDST1, NDUFS8, NDUFV2, NEBL, NECAB1, NECTIN2, NECTIN3, NEDD4, NEDD4L, NEDD9, NEFM, NEK6, NEK9, NEUROD6, NFATC2, NFIA, NFIB, NFIL3, NFKB2, NFRKB, NFU1, NGF, NHERF2, NICN1, NINJ2, NKAIN3, NKD2, NKX6-1, NLK, NNMT, NOCT, NOG, NOSTRIN, NPAS1, NPAS3, NPC1, NPS, NPVF, NR2C1, NR2F1, NR2F2, NR5A1, NRARP, NRBF2, NRDC, NRG1, NRIP1, NRP1, NRP2, NRXN3, NSRP1, NT5C1B, NT5C2, NTF3, NTMT1, NTRK2, NUAK2, NUCB2, NUDT4, NUS1, NXPH1, NXPH2, OARD1, OIT3, OLIG3, OMA1, ONECUT1, OPRK1, OR6C4, OR6Q1, OR9Q1, ORMDL2, OSBPL10, OSBPL8, OSBPL9, OSMR, OSTM1, OTOF, OTOL1, OXA1L, OXGR1, OXR1, P3H2, PADI1, PALMD, PALS1, PANK3, PARD3, PARD3B, PARD6B, PARL, PARP16, PARP4, PAWR, PBX1, PCBP1, PCDH10, PCDH18, PCDH7, PCGF5, PCNX2, PCP4, PCSK1, PDE1C, PDE3A, PDE5A, PDE9A, PDGFC, PDHA2, PDHB, PDLIM1, PDXK, PDZK1IP1, PDZRN3, PELI2, PER1, PEX2, PEX3, PFKFB3, PFN2, PGAP1, PGBD5, PGRMC2, PGS1, PHACTR2, PHC2, PHF6, PHGDH, PHLDA3, PHLPP1, PHYHIPL, PIAS1, PIGC, PIK3C2G, PIK3C3, PIK3R1, PIM1, PIM3, PITX1, PIWIL3, PJA1, PKDCC, PKNOX2, PKP2, PLA2G1B, PLAC1, PLAGL1, PLB1, PLCB4, PLCD3, PLCE1, PLCG2, PLCL1, PLEKHA1, PLEKHA5, PLEKHA7, PLEKHF1, PLEKHF2, PLEKHG3, PLEKHG4B, PLPP1, PLPP3, PLPP5, PLS3, PLSCR4, PLXDC2, PLXNA1, PLXNB1, PLXNC1, PLXND1, PMFBP1, PNPT1, PODXL, POFUT2, POGK, POLR1E, POLR2C, POMGNT2, POU2F1, POU5F1, POU5F2, PPFIBP2, PPIAL4A, PPIB, PPM1H, PPP1CB, PPP1R13B, PPP1R2B, PPP1R3B, PPP1R3C, PPP2R2C, PPP2R5A, PRAG1, PRB2, PRG3, PRICKLE1, PRICKLE2, PRIM2, PRKD1, PRKG2, PRL, PRPF18, PRPF40A, PRPH2, PRPS2, PRR12, PRRC1, PRRC2B, PRSS23, PRSS55, PRTG, PRUNE2, PRX, PSAPL1, PSD2, PSMB3, PSMD6, PSMD7, PSMG1, PTBP1, PTK2, PTPN13, PTPN14, PTPN23, PTPN6, PTPRN2, PTPRU, PUM3, PWP1, PXDC1, PXDN, PXYLP1, PYGO1, QKI, QRFPR, RAB11FIP1, RAB11FIP4, RAB12, RAB14, RAB17, RAB27B, RAB31, RAB38, RAB3C, RAB4A, RAD23B, RAD51B, RAI1, RALY, RANBP3, RANGAP1, RAP2A, RAPGEF2, RARA, RARB, RARS1, RASA2, RASD1, RASGRP1, RASGRP3, RASL11B, RASSF10, RAVER2, RBBP8, RBFOX2, RBM44, RBMS3, RBP1, RBPMS, RCN1, REEP3, RELT, RER1, RERE, RETREG1, REV3L, RFC2, RFC3, RFPL4B, RFX3, RGCC, RGPD5, RGR, RGS1, RGS10, RHEB, RHPN2, RIC8B, RIMS1, RIN2, RIT2, RLBP1, RMDN2, RMI2, RNASE1, RNASE12, RNASEH2B, RND3, RNF113B, RNF152, RNF19A, RNFT2, ROBO2, ROCK2, ROPN1, RPL14, RPLP0, RPLP1, RPS14, RPS16, RPS21, RPS6KA3, RRAGA, RRAS2, RRM1, RRP8, RSBN1L, RTL8C, RTN4, RUBCNL, RUFY4, RUNX1, RXFP2, RYK, S100PBP, SAE1, SALL1, SALL2, SALL4, SAMD1, SAMD4A, SAP30L, SARDH, SATB2, SAYSD1, SBSPON, SCAF11, SCAF8, SCAND3, SCCPDH, SCG2, SCGB1A1, SCGB3A2, SCGN, SCN1A, SCP2D1, SCTR, SCYL1, SDC4, SDK1, SDK2, SDR42E1, SEC11A, SEC11C, SEC14L1, SEH1L, SEMA3A, SEMA3B, SEMA3C, SEMA3E, SEPTIN11, SEPTIN9, SERINC5, SERPINA1, SERPINA5, SERPINB1, SERPINB3, SERPINB6, SERPINB9, SERPINF1, SERPINI1, SERTAD1, SESN1, SETBP1, SETD7, SETX, SEZ6L, SF3A2, SGCG, SGK1, SH3BGRL2, SH3BP4, SH3BP5, SH3D19, SH3TC2, SHB, SHH, SHISA2, SIAH1, SIGLEC14, SIK1, SIPA1L3, SKA1, SKAP1, SKAP2, SKI, SKIDA1, SLC11A1, SLC12A9, SLC14A2, SLC16A12, SLC16A3, SLC16A7, SLC16A8, SLC17A3, SLC19A2, SLC1A4, SLC1A7, SLC20A2, SLC22A2, SLC22A23, SLC22A5, SLC24A2, SLC25A19, SLC25A21, SLC25A26, SLC25A33, SLC25A51, SLC26A8, SLC29A3, SLC2A2, SLC30A10, SLC38A2, SLC39A10, SLC39A11, SLC44A1, SLC44A3, SLC44A5, SLC45A1, SLC5A10, SLC5A3, SLC5A9, SLC6A4, SLC6A6, SLC7A11, SLC7A5, SLFN12, SLIT2, SLITRK2, SMAD3, SMAD6, SMAD7, SMARCA1, SMC3, SMIM15, SMOC1, SMOC2, SMPD1, SMPX, SMS, SMUG1, SMURF1, SMYD2, SMYD3, SNRNP48, SNTB1, SNX11, SNX19, SNX2, SNX9, SOBP, SOD3, SOST, SOX11, SOX4, SOX5, SOX6, SOX9, SP3, SPACA3, SPAG16, SPAG6, SPANXB1, SPHKAP, SPOCK2, SPOPL, SPPL3, SPRED1, SPRY1, SPRY2, SPTAN1, SPTBN5, SREBF1, SRF, SRGAP3, SRSF10, SRSF5, SSBP2, SSBP3, SSTR1, SSTR4, ST3GAL5, ST3GAL6, ST6GALNAC2, ST6GALNAC6, ST7, ST8SIA2, STAB1, STARD4, STAT1, STC2, STK17A, STK25, STK32C, STON1-GTF2A1L, STON2, STRBP, STRN, STT3B, STX10, STX17, STX8, SULF2, SULT1C4, SUN1, SUPT3H, SUPT4H1, SUSD4, SVIL, SVOPL, SWAP70, SYDE2, SYN3, SYNJ2, SYNPO, SYPL1, TAB2, TACC1, TACSTD2, TAFA2, TALDO1, TAMALIN, TANC2, TANGO6, TANK, TARBP1, TAX1BP1, TBC1D3, TBC1D5, TBL1X, TBL1XR1, TBX2, TBX3, TCAIM, TCF21, TCF4, TCF7L2, TCFL5, TCIM, TDRD3, TDRP, TECR, TEF, TEKT3, TENM4, TESC, TESK1, TFAP2C, TFB1M, TFDP3, TFEC, TGFB3, TGFBR2, TGIF1, TGOLN2, THBS1, THBS2, THBS4, THEMIS, THRB, THUMPD2, THUMPD3, TIGAR, TIGD2, TIMD4, TIMP1, TIMP3, TINAG, TIPARP, TJP1, TLCD4, TLE1, TLE3, TLE4, TLL1, TLR10, TLR3, TLR4, TM4SF18, TM4SF4, TM9SF3, TMEM120B, TMEM125, TMEM135, TMEM140, TMEM14A, TMEM156, TMEM167A, TMEM17, TMEM170B, TMEM178A, TMEM179, TMEM181, TMEM184A, TMEM184C, TMEM196, TMEM222, TMEM236, TMEM242, TMEM255B, TMEM26, TMEM260, TMEM263, TMEM41B, TMEM45B, TMEM47, TMEM51, TMEM65, TMEM87B, TMEM88, TMEM89, TMEM92, TMPRSS2, TNFAIP3, TNFAIP8, TNIK, TNKS, TNNI3K, TNP1, TNRC18, TNRC6C, TNS3, TOB2, TOMM70, TOX3, TP63, TPGS2, TPM1, TPRG1, TREH, TRH, TRIB1, TRIB2, TRIM13, TRIM32, TRIM45, TRIM61, TRIM63, TRIML1, TRIO, TRIT1, TRMT9B, TRMU, TRNP1, TRPC4AP, TRPM3, TRPV3, TSC22D2, TSEN15, TSHB, TSKS, TSN, TTC22, TTC7A, TTC7B, TTC8, TTLL10, TTLL2, TTLL5, TTLL7, TTR, TUBD1, TUT7, TXNDC2, TXNRD3, TYRP1, TYW1, UBC, UBE2E3, UBE2Q1, UBE3A, UBL3, UCK1, UCP1, UFL1, UGDH, UGP2, UGT2A3, UGT2B10, UGT2B7, ULBP3, ULK4, UMPS, UNC13C, UNC5C, UNC5D, UPK3A, UQCR10, UQCRFS1, USE1, USH2A, USP1, USP25, USP3, USP44, USP9X, UTP18, UTRN, UXS1, VASH1, VASN, VAV3, VEGFA, VGLL4, VIL1, VILL, VMP1, VPS13D, VPS33A, VPS37C, VRK1, WASF2, WASL, WDR5, WDSUB1, WIF1, WNK1, WNT16, WNT4, WNT7A, WNT7B, WWC2, WWOX, XKR5, XPOT, XYLT1, YARS2, YPEL4, ZBTB18, ZBTB20, ZBTB43, ZBTB44, ZBTB7C, ZC3H18, ZFHX3, ZFHX4, ZFP36L1, ZFP36L2, ZFPM2, ZFX, ZHX2, ZKSCAN1, ZMAT4, ZMIZ1, ZMYND11, ZMYND8, ZNF217, ZNF326, ZNF367, ZNF428, ZNF462, ZNF503, ZNF521, ZNF579, ZNF608, ZNF609, ZNF618, ZNF648, ZNF664, ZNF703, ZNF704, ZNF706, ZNF747, ZNF750, ZNF76, ZNF770, ZNF778, ZNRF4, ZPLD1, ZPR1, ZZZ3
